Gene lists read by software from the paper's tables and supplementary files (Rummagene). Names were converted to human gene symbols, whatever the organism studied; row order is not kept.

Genes (29): LRP1 LRRC42 MARCO ST8SIA4 MNDA FOXP3 CLEC5A CCL3L1 LIPA ITGA4 PRSS23 CCL22 IDO1 CCL2 CD4 CD72 MRC1 NT5E TGFB1 LRRC32 PELO ICOS PTGIR ENTPD1 STAB1 L1CAM MMP12 MS4A6A PLEK
Column: KONI_A_1806662_SM6027.docx-0-Gene
Caption: Supplemental Material  Click here for additional data file

Paper: PMC7458656
